Paper: PMC9277050
Gene lists read by software from the paper's tables and supplementary files (Rummagene). Names were converted to human gene symbols, whatever the organism studied; row order is not kept.

Column: Table_2.xlsx-Target_Region-Gene
Caption: 700 hypomethylated fragments, were identified between MDS patients and controls ( Figure 1A and **Supplementary Table S2**)  Click here for additional data file
Genes (1001): ABAT, ABCC9, ABCG1, ABHD17A, ABLIM2, ABR, ACAP1, ACKR3, ACTA1, ACTB, ACTG1, ACTL8, ADAM12, ADAM19, ADAMTS2, ADARB2, ADGRA1, ADGRA2, ADGRB1, ADGRD1, ADGRL2, ADIRF, ADORA1, ADRA1B, ADRA2A, ADSS1, AEBP2, AFAP1, AGAP1, AGAP3, AGO4, AGRN, AGT, AIFM3, AJAP1, AKR7A3, ALOX12, ALOX15B, ALOX5, AMN, AMPD2, AMT, ANK1, ANKMY1, ANKRD11, ANKRD13B, ANKRD23, ANKRD33, ANKS1A, ANO7, ANPEP, ANXA1, ANXA4, AOAH, AOC1, AP1M1, AP1S3, APOBEC3G, APOD, AQP1, ARF4, ARHGAP10, ARHGAP22, ARHGAP23, ARHGAP25, ARHGAP39, ARHGEF1, ARPC1B, ARSA, ASB2, ASTN2, ATG13, ATP2A2, ATP2B4, ATP5PD, ATP6V0D1, ATXN10, AUTS2, AXIN1, B3GNT9, B4GALNT3, BAIAP2L2, BCAR1, BCAT2, BCKDHA, BCL2, BCL6B, BCOR, BCR, BEND7, BEST1, BICC1, BICRAL, BIN3, BLOC1S4, BMX, BRK1, BRMS1L, BRWD1, BTBD19, C11orf24, C12orf43, C16orf78, C1QL4, C1QTNF5, C1QTNF8, C20orf203, C22orf15, C8orf76, C8orf82, CACNA1E, CACNA1H, CACNA1I, CACNA2D1, CACNG2, CACNG5, CACNG8, CACUL1, CALD1, CAMK2A, CAMK2B, CAMK2N2, CAMSAP3, CAPG, CAPN15, CARD14, CARHSP1, CASP8AP2, CASZ1, CATIP, CATSPERD, CBFA2T3, CBX2, CBX4, CCDC106, CCDC134, CCDC175, CCDC177, CCDC3, CCDC74A, CCDC9, CCL1, CCND3, CD163, CD164L2, CD247, CD6, CD63, CD8B, CD99L2, CDCA4, CDH1, CDH20, CDH23, CDH26, CDH4, CDHR2, CDK15, CDK5RAP3, CEBPE, CELF5, CELSR1, CENPA, CENPB, CEP170B, CERK, CFAP410, CFAP44, CGB8, CHD5, CHD7, CHFR, CHLSN, CHMP6, CHST13, CIMIP5, CKAP5, CKLF-CMTM1, CLDN6, CLEC11A, CLEC18A, CLIP2, CLMP, CMIP, CNR1, CNST, CNTNAP1, COL18A1, COL27A1, COL4A1, COL9A3, COMT, CPNE4, CPNE7, CPSF3, CPVL, CPZ, CRLF3, CRTC1, CRYAA, CSF3R, CSMD1, CTC1, CTDSPL2, CTF1, CTIF, CTSB, CTSZ, CTTNBP2, CUEDC1, CUL1, CUX1, CYB561, CYGB, CYP26C1, CYP27C1, DAAM2, DAB2IP, DACH2, DAGLA, DBN1, DCHS2, DDO, DDX11, DENND2B, DGCR2, DGKG, DGKZ, DHRS3, DHX34, DIO3, DIP2C, DIRAS3, DLEU7, DLG4, DLGAP2, DLL4, DMTN, DNAAF11, DNAH11, DNAJB1, DNAJC11, DNASE1L2, DNM2, DOC2B, DOCK1, DOK3, DPP6, DPY19L1, DRC11, DRC2, DRC7, DSCAM, DSCAML1, DTNB, EBPL, EEF1A1, EFCAB13, EFCC1, EFEMP2, EFNA2, EFNA3, EHD1, EHHADH, EIF3C, EIF4E2, ELL3, ELMO1, EMC8, EMP3, EMX2, ENG, ENOSF1, EP400, EPHA2, EPHB1, EPHB2, EPHB3, EPS8L2, ESRP2, ETS2, EVA1B, EVI5L, EXOC3L2, F10, F11R, F12, FABP7, FAM110A, FAM149A, FAM171A1, FAM171A2, FAM174C, FAM180A, FAM193A, FAM20C, FAM53B, FBN2, FBXL18, FBXO28, FGD6, FGF23, FGF3, FGFRL1, FGR, FHAD1, FHIP1A, FIBCD1, FKBP5, FKBP6, FKRP, FLI1, FN3K, FNDC10, FOXF1, FOXK1, FOXO3, FOXP1, FOXR1, FRAT2, FUT4, FXYD3, FZD10, FZD5, GAB1, GABRA5, GAREM2, GAS7, GATD3, GBGT1, GDF1, GDF10, GDF6, GFI1, GGN, GGT5, GHSR, GIPR, GJA1, GK5, GLI2, GLRA1, GLRX3, GLS2, GMDS, GNG7, GNPDA2, GON4L, GPR137B, GPR158, GPR20, GPR26, GRID1, GRIN1, GRIN2D, GRK2, GRM1, GTF2H5, GTPBP3, GUCY2F, HADH, HAND1, HAPLN4, HCN2, HFM1, HIC1, HK2, HK3, HOOK2, HOXB3, HOXB4, HPCAL1, HPN, HS3ST4, HS6ST1, HSH2D, HSPA9, HSPB6, HTR3A, HTRA1, HYCC2, ICE1, ICOSLG, IDUA, IER5L, IFNL4, IGHMBP2, IGSF21, IL16, IL1R2, IL2RA, IL32, IL6R, IMP3, IMPA2, INPP5A, INPP5D, INTS1, IQSEC1, IRS2, IRX3, IRX5, ISOC2, ISYNA1, ITGA11, ITGAE, ITGAM, ITPRIPL2, IZUMO1, JADE1, JAKMIP3, JARID2, JCAD, JDP2, JPH3, JPH4, KANK2, KASH5, KBTBD11, KBTBD8, KCNA6, KCNC1, KCNC4, KCNG1, KCNG2, KCNH2, KCNIP1, KCNJ2, KCNK6, KCNN3, KCNQ1, KCNQ2, KCNS3, KCP, KCTD11, KDM4B, KHDRBS3, KIAA1217, KIF26A, KIF4B, KLF16, KLF4, KLHDC7A, KNCN, KRTAP5-11, KRTAP5-5, LARGE2, LCN15, LDLRAD1, LEFTY1, LEP, LGALS9, LILRB1, LMF1, LMO1, LMO2, LMTK3, LOC728392, LOXL4, LPIN2, LRATD2, LRIG1, LRMDA, LRRC24, LRRFIP1, LRRN4CL, LSM3, LSP1, LTB4R2, LY6D, LY86, MAD1L1, MAEA, MAGI1, MALRD1, MAML1, MAP1LC3A, MAP3K6, MAPK11, MAPK8IP3, MARCHF11, MAST4, MBD1, MBD3L3, MCF2L, MCM3AP, MDFI, ME3, MED13, MED15, MEGF8, MEI4, MERTK, METRN, METRNL, METTL27, MEX3A, MFHAS1, MGAT3, MGAT5B, MIB2, MICALL1, MICALL2, MLC1, MLNR, MLST8, MMEL1, MMP25, MNMIP1, MOB1A, MOSPD3, MPC1, MPL, MPO, MPPE1, MPPED1, MRC2, MRGPRE, MROH5, MRPL48, MRTFA, MSANTD1, MTARC1, MTCL3, MTNR1A, MTSS1, MVB12B, MXD3, MXRA8, MYBPHL, MYEOV, MYL10, MYO7A, MYORG, MYT1, MYT1L, MZB1, MZF1, N4BP3, NAA60, NAALADL1, NACC2, NADK, NAGLU, NBEAL2, NCF2, NCKAP5, NCOR2, NDP, NDRG2, NEK9, NES, NEU4, NFAM1, NFATC1, NFIC, NFIX, NGEF, NHERF1, NIN, NINJ1, NINL, NKD1, NLRP7, NME3, NOP2, NPHS2, NPM3, NPR1, NRG2, NRROS, NSUN7, NTF4, NUDT1, NUDT18, NVL, NWD1, OGDH, OLFM1, OPCML, OPTN, OR2T34, OSBP2, OSR1, OSR2, OTOF, OTOR, PAK4, PALM, PALM2AKAP2, PANX2, PARD6G, PARP3, PARVB, PATZ1, PAX2, PAX8, PCDHGA1, PCDHGA5, PCDHGB5, PCMT1, PDE4C, PDE4D, PDE9A, PDXK, PDZD8, PEBP4, PEX10, PGBD4, PGD, PGLYRP1, PHACTR3, PHF21B, PHOSPHO1, PIK3AP1, PIK3CD, PIK3R2, PITPNC1, PITPNM2, PITX1, PITX2, PKP3, PLCD3, PLD5, PLEC, PLEKHG2, PLXNB2, PLXNB3, PNMA8B, PNN, PNOC, PNPLA6, POC1A, POGK, POLG, POLM, POM121L12, POMGNT2, POU3F1, PPARGC1A, PPFIA3, PPL, PPP1R13L, PPP1R27, PPP2R2C, PPP4R2, PPP5C, PPP6R3, PRAM1, PRB2, PRDM16, PRDX2, PREP, PRKAR1B, PRKCQ, PRKN, PROB1, PRODH2, PROZ, PRPF40B, PRR36, PRR5, PRRC2C, PRSS48, PSD, PSD4, PSG11, PSG6, PSG7, PSMA6, PSMB7, PSTPIP2, PTBP2, PTF1A, PTGER1, PTGES3, PTGR3, PTK2, PTPN2, PTPN7, PTPRF, PTPRT, PXDC1, QPRT, QTGAL, RAB34, RAB36, RAB3GAP2, RAB5B, RABL6, RAC3, RADIL, RAI1, RALB, RANBP9, RAP1GAP2, RAPGEFL1, RARG, RARRES2, RASA3, RBFOX3, RBP7, RBPMS, RCC2, RCCD1, RCL1, RCN1, REC8, RGS14, RILPL1, RIMBP2, RIMS3, RIN2, RIN3, RNASEH2B, RNF186, RNF19B, RNF220, RNF225, RNF6, RNGTT, ROBO1, ROPN1L, RPL13A, RPL29, RPS6KL1, RPTOR, RRP12, RTKN, RTN1, RTN4R, RUFY1, RUNX1, RXRA, S100A9, SACK1H, SAMD11, SCAP, SCARF2, SCART1, SCPEP1, SCRT2, SDK1, SEC14L3, SELENOO, SEMA4D, SEMA6C, SEMA7A, SEPTIN1, SEPTIN7, SEPTIN9, SERBP1, SERINC5, SETD1B, SETD7, SETDB1, SFMBT2, SFXN1, SGCA, SH3PXD2A, SH3RF3, SHANK1, SHANK2, SHB, SHC3, SHCBP1, SHISA6, SHISA8, SHROOM1, SIPA1L2, SIPA1L3, SIRPG, SLC17A7, SLC23A2, SLC24A2, SLC24A3, SLC25A25, SLC29A1, SLC2A4RG, SLC2A5, SLC35F3, SLC35H1, SLC39A11, SLC3A2, SLC44A2, SLC51A, SLC66A1, SLC6A1, SLC6A11, SLC6A13, SLC6A4, SLC7A10, SLC7A5, SLC9A3, SLX4, SMIM1, SMIM19, SMU1, SNAP47, SNED1, SNN, SNX16, SNX18, SNX25, SOD3, SORCS2, SORCS3, SOX8, SPAG1, SPAG16, SPAG7, SPATA3, SPATA31C1, SPIN1, SPON2, SPRN, SPRYD7, SPSB1, SRCIN1, SRGAP1, SRGAP2, SRGN, SRL, SRXN1, SSBP3, ST3GAL4, STAG2, STK10, STK31, STK32C, STKLD1, STMN3, STOM, STRA8, STXBP2, STXBP5L, SUGP1, SUSD3, SV2C, SYN3, SYNDIG1, SYNE3, SYNGR1, SYT7, TACC3, TACSTD2, TAF4, TANGO2, TBC1D14, TBCA, TBL1XR1, TBX3, TBXAS1, TCTN2, TECR, TEF, TENM4, TERT, TESC, TESMIN, TET1, TET3, TEX2, TEX44, TFAP2C, TFCP2L1, TGFA, TGM1, TGM2, THBD, THEM4, TIFAB, TIMP2, TINAGL1, TLE3, TMC6, TMEM108, TMEM121, TMEM132D, TMEM138, TMEM170B, TMEM18, TMEM240, TMEM270, TMPO, TNFAIP2, TNFRSF1B, TNFRSF21, TNFRSF8, TNRC18, TNS2, TNS3, TOM1, TOP1MT, TOP6BL, TOR3A, TOR4A, TOX, TOX2, TP53I11, TP73, TPD52L2, TPGS1, TPRKB, TPSG1, TRABD, TRABD2B, TRAF4, TRAF7, TRERF1, TRIB1, TRIM14, TRIM5, TRIM59, TRIM65, TRIM72, TRIOBP, TRPC3, TRPM2, TRPM5, TSC22D1, TSHZ1, TSKU, TSPAN18, TSSK6, TTBK1, TTC34, TTC39C, TTYH3, TUNAR, TVP23A, TYMP, UBE2I, UNC5B, UNCX, URI1, USP22, USP34, USP35, UTRN, UTS2R, VAPA, VEGFC, VIPR2, VMAC, VMP1, VWF, WASF3, WDFY4, WDR11, WDR20, WDR25, WDR70, WDR86, WFDC1, WNK2, WNT6, WNT7A, WT1, WWTR1, XRCC6, XXYLT1, YBEY, YJU2B, YWHAH, YWHAQ, ZBTB37, ZBTB38, ZBTB49, ZC3H12D, ZC3H3, ZFPM1, ZKSCAN5, ZMAT5, ZMYM4, ZNF141, ZNF146, ZNF296, ZNF346, ZNF384, ZNF385C, ZNF423, ZNF429, ZNF43, ZNF461, ZNF496, ZNF497, ZNF511, ZNF516, ZNF517, ZNF536, ZNF608, ZNF709, ZNF71, ZNF710, ZNF732, ZNG1E, ZNRF1, ZRANB1, ZSCAN10, ZZEF1

Column: Table_2.xlsx-Promoter-Gene
Caption: 700 hypomethylated fragments, were identified between MDS patients and controls ( Figure 1A and **Supplementary Table S2**)  Click here for additional data file
Genes (64): ACAP1, ADCK1, AIRE, ANKMY1, ANKRD33, ARHGAP22, AXDND1, BTBD19, CA13, CCDC74A, CD164L2, CDH5, CFAP44, CKLF-CMTM1, CLEC11A, CLIP3, COL18A1, CRIPTO, CTF1, DLG4, DPEP3, ENOSF1, ESRP2, FAM228A, GK5, GP1BA, GRM2, HSPA12B, ISYNA1, IZUMO1, KIF6, LDLRAD1, LEP, LRRC26, LRRC75B, MAEA, NADK, NFIX, NIPAL3, NSD1, NWD1, PCK2, PGLYRP1, PPP4R2, RAB43, RAD23A, RBMXL2, RFESD, SCRN1, SEPTIN9, SKA1, SLC13A3, SLC16A5, SLC28A1, SNU13, SUMO2, TCTN2, TMEM167B, TTC7B, VKORC1L1, VSTM1, WDR70, ZFYVE28, ZNF441

Column: Table_2.xlsx-Gene-Gene
Caption: 700 hypomethylated fragments, were identified between MDS patients and controls ( Figure 1A and **Supplementary Table S2**)  Click here for additional data file
Genes (703): ABCD2, ABCE1, ABHD2, ABHD4, ACAD9, ACADSB, ACOT13, ACOT8, ACSL5, ACSS1, ACTR6, ADAM15, ADIPOR1, AFG2A, AIG1, AIMP1, AK9, ALDH6A1, ALDH7A1, ALG1, ALG1L2, ALPP, AMN1, AMT, ANKH, ANKRD12, ANKRD42, ANKRD53, AP4B1, APBB1IP, APCDD1, APLP2, APOBEC3A_B, APOBEC3D, APOBEC4, APOE, APPBP2, APTX, AQP3, ARB2A, ARHGAP27, ARHGAP5, ARL13B, ASB3, ASB7, ASNSD1, ATG12, ATM, ATP5PD, AURKA, BCL2L12, BCL7B, BCLAF1, BEST1, BLTP2, BPGM, BRPF1, BRPF3, BZW2, C11orf58, C2orf80, C3orf62, C4orf33, C5AR2, CABYR, CACNG4, CARF, CCDC186, CCDC28B, CCKBR, CCND2, CCR9, CCSER2, CCT3, CD2AP, CD300A, CD34, CD48, CD53, CDC25C, CDC37, CDCA5, CDCA8, CDHR1, CDK5RAP1, CDKN3, CDNF, CEBPE, CENPK, CENPQ, CENPS, CEP152, CEP57L1, CEP70, CEP78, CEP83, CEPT1, CERS5, CES1, CFAP20DC, CFAP263, CFAP300, CFAP53, CFAP70, CFLAR, CGREF1, CHMP3, CIART, CIRSR, CKMT2, CLCN3, CLUL1, CNOT2, CNPY4, COA6, COL9A1, COMMD10, COP1, COPA, COPS7A, COQ10B, COQ4, COQ8B, COTL1, COX15, COX6C, CRACR2A, CREBL2, CXCL14, CYB5B, CYLD, CYRIB, DAAM1, DARS1, DCAF6, DCAF8, DDO, DDX27, DDX41, DDX42, DDX60L, DENND11, DGKH, DHX40, DHX9, DIP2A, DIRAS3, DLEU7, DMAC2L, DNAJC13, DNAJC19, DNASE1L2, DNM1L, DPH6, DPM1, DPY19L3, DRAM2, DTX3L, DVL3, DYNC2LI1, E2F3, EBLN2, EFHC1, EGFR, EIF2A, EIF2B4, ELOF1, ELOVL5, ELP5, EMG1, EML2, ENKUR, ENTREP3, ERAP2, ERGIC3, ERLIN2, ERP44, ESRP2, ESRRA, ETFB, EXOC1, EXOSC8, EXPH5, EYA4, EZR, FAAP24, FABP7, FAM110A, FAM120AOS, FAM13C, FAM20B, FAM229B, FANK1, FAP, FAR2, FARSB, FASTKD2, FASTKD4, FASTKD5, FBH1, FBP2, FBXO15, FBXO22, FBXO4, FER, FGF14, FICD, FKBP1B, FTSJ3, FUT6, FYTTD1, GABRA2, GALNT10, GALNT4, GANC, GBA1, GDF11, GDF5, GDPD1, GDPGP1, GEMIN7, GEMIN8, GEN1, GFAP, GHRL, GJA4, GLB1, GLO1, GLRB, GLRX, GMFG, GNB5, GNE, GNPTAB, GPATCH2, GPATCH2L, GPR137C, GPR149, GRSF1, GSTCD, GTF3C3, GUCD1, GULP1, HADHB, HDAC11, HEATR5B, HIBADH, HIC1, HIGD2B, HIVEP3, HNRNPD, HS1BP3, HSD17B12, HSPA9, HTR3A, HVCN1, HYAL1, HYAL3, IARS1, IDH1, IER3IP1, IFI44, IL1RAP, ILK, INCENP, INPP5F, INTS12, INTS2, IRAK4, IREB2, ISY1, ITPRIP, JOSD2, JPH1, KATNAL1, KCNA2, KCNJ9, KCTD10, KCTD11, KDM4A, KHDRBS2, KIAA0586, KIAA0825, KLHL12, KLK7, KMT2C, KPNA1, KPNA4, KRTAP10-9, KY, LCA5, LCLAT1, LDAH, LDHA, LEFTY1, LENG1, LGALS9, LIMCH1, LMBR1, LNP1, LPCAT4, LPGAT1, LRIF1, LRRC39, LRRC49, LRRIQ3, LRRN4CL, LSG1, LYPLA1, LZTFL1, MAEL, MANEAL, MAPRE2, MBD6, MBOAT1, MCM7, MED20, MED22, MED7, METTL14, METTL25B, METTL3, MKRN1, MLF1, MME, MOBP, MPL, MPO, MRAS, MRC1, MRPL10, MRPL39, MRPL42, MRPL47, MRPL9, MRPS17, MRPS5, MRPS9, MTAP, MTBP, MTFR2, MTMR10, MYL11, MYO19, MYRIP, MZB1, NAIF1, NBR1, NCBP3, NCK2, NDP, NDUFAF2, NEK11, NFE2, NFE2L1, NFKBID, NFX1, NGDN, NIFK, NIPAL3, NKIRAS1, NOL9, NOTCH2, NPHP3, NR2C2AP, NTF4, NUAK2, NUCB1, NUDT6, NUFIP1, NUP107, NUP214, NUP37, NUP43, NUP50, OAS2, OAZ2, OXSR1, PA2G4, PAIP2B, PALS1, PANK3, PARD3, PARP15, PARP4, PARVG, PCDHGA1, PDCD11, PDE5A, PDK2, PECR, PEF1, PEX11A, PEX13, PEX5L, PFDN2, PFKM, PGBD2, PGBD4, PGM5, PHC1, PHF11, PHF14, PHF2, PHF24, PHGDH, PIGG, PIGN, PLCB1, PLCL2, PLD6, PLEKHH1, PLGRKT, PLK1, PLS1, PMEL, POLB, POLQ, POLR1G, POLR2G, POLR2J2, POLR3A, POU2F3, PPCDC, PPFIA2, PPFIBP1, PPID, PPIH, PPM1H, PPP1R13L, PPP1R42, PRCP, PRELID3A, PRKAA2, PRKAG2, PRKCB, PRMT1, PRMT2, PRMT5, PROSER3, PROX1, PRPF39, PSG11, PSMB3, PSMB6, PSMD6, PSPC1, PTGR3, PTPRC, PXN, PYM1, QNG1, RAB11FIP5, RAB38, RAB3GAP1, RAB3GAP2, RAB3IP, RAD17, RAD51, RAD51C, RAF1, RALGAPA1, RARRES2, RASSF8, RBM28, RBM43, RBM46, RBM8A, RBP5, RC3H2, RFESD, RFX5, RGL1, RGS5, RHD, RHOT1, RIC3, RINT1, RIPK4, RMDN2, RNASEL, RNF111, RNF14, RNF180, RNF185, RNF6, RPA3, RPGRIP1, RPL26, RPL26L1, RPL34, RPL35, RPL38, RPL4, RPL6, RPL7L1, RPP25L, RPP30, RPSA, RRM2B, RSPRY1, RTN4, RTN4IP1, RUNX1, S100A13, SACK1D, SAMD4A, SAP30BP, SCAMP3, SCIN, SCLT1, SCN10A, SDCBP2, SDF2, SEC14L1, SEC22A, SELENOT, SEMA4B, SENP7, SERHL2, SERPING1, SERPINI1, SETDB2, SF3B3, SF3B6, SGO1, SHPK, SHQ1, SHROOM4, SKAP2, SLC16A7, SLC19A3, SLC1A3, SLC22A4, SLC25A13, SLC25A19, SLC25A3, SLC30A6, SLC30A9, SLC35F5, SLC37A1, SLC38A1, SLC38A6, SLC41A3, SLC71A2, SLCO4C1, SLFN12L, SMUG1, SNRNP35, SNX19, SPARC, SPATA13, SPATA2, SPC24, SPDL1, SPICE1, SPMIP4, SPMIP8, SPPL2C, SPSB4, SQLE, SRBD1, SREK1, SRFBP1, SRSF5, SSBP1, STAM, STK32A, STMND1, STRA6, STX11, STXBP5, STYK1, SULF1, SUOX, SWI5, SWT1, TAF1B, TAF8, TAPBPL, TBCEL, TBL1XR1, TEFM, TENT4A, TENT5C, TESMIN, TGFBI, TGOLN2, THADA, THBS1, THBS4, THOC7, TIA1, TLCD4, TM6SF2, TMBIM6, TMCO1, TMED1, TMEM107, TMEM109, TMEM126B, TMEM179B, TMEM220, TMEM240, TMEM250, TMEM26, TMEM263, TMEM272, TMEM37, TMEM43, TMEM68, TMEM74, TMX2, TNFAIP3, TNFAIP8, TNFSF9, TNIP3, TNNI3, TNRC6A, TOP1, TPRKB, TRAIP, TRAM2, TRAPPC6B, TRIM38, TRIM46, TRIP4, TRMT11, TRPS1, TSG101, TSLIG1, TTC23, TTC4, TTF1, TTF2, TTLL4, TUBD1, TULP3, TVP23B, UBA6, UBE2D4, UBXN8, UGDH, UNK, UQCC3, UQCRH, URGCP, URI1, VASH1, VILL, VPS72, VWA5A, WASHC3, WBP11, WBP4, WDR24, WDR35, WDR87, WDTC1, XKR7, YEATS4, YIPF5, ZBED6, ZBTB1, ZBTB42, ZBTB5, ZBTB8B, ZDHHC6, ZFP62, ZKSCAN3, ZMAT3, ZMYM1, ZNF107, ZNF132, ZNF148, ZNF177, ZNF253, ZNF292, ZNF350, ZNF354A, ZNF430, ZNF433, ZNF446, ZNF462, ZNF510, ZNF511, ZNF559, ZNF582, ZNF589, ZNF619, ZNF639, ZNF665, ZNF700, ZNF724, ZNF736, ZNF783, ZNF785, ZNF790, ZNF860, ZNF891, ZNF90, ZNHIT6, ZSCAN25

Column: Table_2.xlsx-CPGI-Gene
Caption: 700 hypomethylated fragments, were identified between MDS patients and controls ( Figure 1A and **Supplementary Table S2**)  Click here for additional data file
Genes (120): ABR, ACAP1, ANKMY1, ARHGAP23, ARHGAP27, ARPC1B, BEST1, C1QL4, C1QTNF8, CAMSAP3, CASP8AP2, CASZ1, CBFA2T3, CCDC188, CD164L2, CDH22, CELSR1, CFAP44, CKLF-CMTM1, CLEC18A, CLIP3, CPEB3, CRX, CUEDC1, DIRAS3, DLEU7, DLG4, DNASE1L2, ENOSF1, EVI5L, F10, FAM110A, FAM171A2, FKBP6, FOXR1, GATD3, GCK, GOT1, GRIN1, HOOK2, HOXB3, HOXB4, HOXB8, HSPA12B, KCNQ2, KCNT1, LEFTY1, LEP, LMTK2, LMTK3, LRRN4CL, MAEA, MAP3K6, MAPK11, MBD1, MED15, MPL, MPO, MROH5, MYO1D, MYO7A, NAALADL1, NAGLU, NFIC, NFIX, NOXO1, NPR2, PALM, PANX2, PAX8, PCDHGB5, PHAF1, PLCD3, PPP1R13L, PRDM16, PTCH1, PTGR3, RAI1, RAPGEFL1, RARRES2, RASA3, RBM46, REC8, RFT1, RIMS3, RIN2, RSPH14, SAMD11, SCART1, SCRT2, SDCBP2, SEPTIN7, SFSWAP, SLC35F3, SLC43A2, SNED1, ST3GAL4, TEKT4, TESMIN, TIFAB, TINAGL1, TMEM240, TMEM8B, TNR, TNS3, TOP1MT, TP53I13, TPD52L2, TPGS1, TVP23A, XRCC6, ZFP37, ZFYVE28, ZNF280D, ZNF497, ZNF511, ZNF709, ZNF730, ZNF875, ZZEF1
